Source: Rummagene, which extracts columns of genes from supplementary tables. Genes are given as human symbols even where the study used another organism, and not in the table's order.

Genes (150): ABCA13, ACTR1B, AFP, AKAP12, AKAP13, AKNA, ALPK2, ANKLE1, ANKRD53, APOA4, AQP7, ARAP2, ATAD5, ATP13A4, ATPSCKMT, BDP1, BMP4, BTN2A2, CA6, CACNA1C, CACNA1S, CAND2, CC2D2A, CCDC7, CDC27, CDH23, CEBPZ, CENPO, CEP164, CHTF18, COL4A1, COL4A2, CPAMD8, CPAP, CR1, CRISPLD2, CRYZ, CSMD1, CTBP2, CUBN, DDX11, DDX60, DENND1C, DNAAF11, DNAAF8, DPYD, DRAXIN, DYNLT5, DZIP1L, ESPL1, ESYT2, F5, FANCD2, FBXO44, FCER2, FHL2, FNDC1, GFPT1, GRIN2C, GSDMC, HERC2, HLA-DRB1, HLA-DRB5, HYDIN, IDUA, IFT54, IRAK2, KANK1, KRT12, KRTAP12-3, KRTAP5-2, LAMB1, LETM1, LGR6, LLGL2, LRFN2, LRP1B, MBOAT2, MEAK7, MLPH, MMP20, MTCH2, MUC12, MUC3B, MUC6, MYD88, NOTCH2, OBP2A, OR1B1, OR2T12, OR4M2, OR51B4, OR51F1, OR51Q1, OR52W1, OR5L1, OR8B2, OR8K3, OR8S1, OR9G9, OVGP1, PCDHB16, PCLO, PDE10A, PDE4D, PDE4DIP, PDLIM1, PDZD2, PDZRN4, PLCE1, PLPP2, PM20D1, POM121, PPP1R36, PPRC1, PRAMEF1, PRSS1, PRSS3, PTF1A, PYY, REM1, RIPOR1, SACS, SCIN, SCRN2, SDR39U1, SFTPD, SH2B1, SLC35G5, SLC38A12, SLC39A14, SLC6A7, SMYD1, SNRNP200, STMN4, SYNE2, TBC1D14, THEMIS2, TMEM171, TOM1, TRIM45, TTC14, TVP23B, UMODL1, USP14, VPS33B, ZNF180, ZNF451, ZNF608, ZP3
Column: 12885_2015_1766_MOESM5_ESM.xlsx-Tabelle1-Entrez_Gene_Name

Genes (171): ABCA13, ACTR1B, AFP, AKAP12, AKAP13, AKNA, ALMS1, ALPK2, ANKLE1, ANKRD30B, ANKRD53, AOC1, APOA4, AQP7, ARAP2, ARPP21, ATAD5, ATP13A4, ATPSCKMT, BDP1, BMP4, BTN2A2, CA6, CACNA1C, CACNA1S, CAND2, CC2D2A, CDC27, CDH23, CEBPZ, CENPO, CEP164, CHTF18, COL4A1, COL4A2, CPAMD8, CPAP, CR1, CRISPLD2, CRYZ, CSMD1, CTBP2, CUBN, CXADR, DDX11, DDX60, DENND1C, DNAAF11, DNAAF8, DPYD, DRAXIN, DYNLT5, DZIP1L, ECRG4, ESPL1, ESYT2, F5, FAM228B, FANCD2, FBXO44, FCER2, FHL2, FNDC1, FRG1, FRG2C, GFPT1, GOLGA8R, GPX6, GRIN2C, GSDMC, HERC2, HLA-DQB2, HLA-DRB1, HLA-DRB5, HYDIN, IDUA, IFT54, IRAK2, KANK1, KCNJ12, KHDC1, KRT12, KRTAP12-3, KRTAP5-2, LAMB1, LAMC3, LETM1, LGR6, LILRA6, LLGL2, LRFN2, LRP1B, MAN1B1, MBOAT2, MEAK7, MIMS2, MLPH, MMP20, MROH5, MTCH2, MUC12, MUC19, MUC3A, MUC6, MYD88, NAGA, NOP16, NOTCH2, NPIPB11, OBP2A, OR2T12, OR4C5, OR4M2B, OR51B4, OR51Q1, OR52W1, OR9G1, OVGP1, PCLO, PDE10A, PDE4D, PDE4DIP, PDLIM1, PDZD2, PDZRN4, PLCE1, PLPP2, PM20D1, POM121, PPP1R36, PPRC1, PRAMEF1, PRAMEF4, PRSS1, PRSS3, PSG4, PTF1A, PYY, REEP6, REM1, RIPOR1, SACS, SCIN, SCRN2, SDR39U1, SFTPD, SH2B1, SLC35G5, SLC38A12, SLC39A14, SLC6A7, SMYD1, SNRNP200, STMN4, SYNE2, TBC1D14, TGOLN2, THEMIS2, TMEM171, TOM1, TRIM45, TTC14, TVP23B, UMODL1, USP14, VKORC1, VPS33B, ZNF180, ZNF451, ZNF608, ZP3
Column: 12885_2015_1766_MOESM5_ESM.xlsx-Tabelle1-Ensembl_Gene_ID

Genes (23): APOA4, BTN2A2, CACNA1C, CDC27, CEBPZ, CSMD1, FBXO44, GRIN2C, HERC2, KRTAP5-2, MUC12, MYD88, NOTCH2, PCLO, PDE10A, POM121, PRSS1, SLC6A7, SMYD1, STMN4, TTC14, ZNF451, ZNF608
Column: 12885_2015_Article_1766.nxml--Gene
Caption: high-throughput sequencing of microdissected lymphoma cells from two SMZL allowed us to align approx. 6**2**  Somatic mutations in the two SMZL analyzed by WESCEBPZMYD88TTC14SLC6A7BTN2A2POM121MUC12STMN4KRTAP5-2CACNA1CLOC728888CDC27FBXO44NOTCH2SMYD1ZNF608ZNF451PDE10APCLOPRSS1CSMD1APOA4HERC2GRIN2C

Paper: PMC4619476
